Paper: PMC6464064
Gene lists read by software from the paper's tables and supplementary files (Rummagene). Names were converted to human gene symbols, whatever the organism studied; row order is not kept.

Column: f1000research-7-20525.nxml--TF
Caption: 500 PC genes with the most similar tissue-wide expression profiles for each TF ( **Table 4**)  Intersection of TF targets and 500 protein-coding genes with the most similar tissue-wide expression profilesEGR1ELF1ELK1ETS1GABPAIRF1YY1GM19238BATFJUNDNFE2L1RELARXRASP1TCF12USF1PAX5POU2F2
Genes (17): GABPA, POU2F2, IRF1, ELK1, USF1, RELA, BATF, YY1, TCF12, JUND, SP1, EGR1, ETS1, RXRA, PAX5, ELF1, NFE2L1
